Paper: PMC12839951
Gene lists read by software from the paper's tables and supplementary files (Rummagene). Names were converted to human gene symbols, whatever the organism studied; row order is not kept.

Column: cimb-48-00034.nxml-Table_1-Gene_Name_Upregulated
Genes (10): CASP7, ITPRIP, PSMD4, BICRAL, SERPINF2, RAN, PIK3C2B, JADE1, TRAF5, TMPRSS4

Column: cimb-48-00034.nxml-Table_1-Gene_Name_Downregulated
Genes (10): RRAS2, ZDHHC6, PTGS2, CWF19L2, CCNC, PDE4D, NDUFA5, RBM39, PPIP5K2, HNRNPA3

Column: cimb-48-00034.nxml-Table_4-Top_20_Hub_Genes
Genes (10): DDX5, DDX39B, SRSF2, HNRNPU, HNRNPA2B1, HNRNPR, HNRNPM, HNRNPH1, SRSF6, RBM39

Column: cimb-48-00034.nxml-Table_4-Unnamed_1
Genes (10): SF3B1, LARP7, SF3B3, SRRT, NONO, BCLAF1, HNRNPA3, CPSF6, PABPC1, NUCLEOLIN
